Paper: PMC2806518
Gene lists read by software from the paper's tables and supplementary files (Rummagene). Names were converted to human gene symbols, whatever the organism studied; row order is not kept.

Column: main.nxml--Gene
Caption: AGTR2, KCNJ1, NEDD4L, NR3C2, and SCNN1A contained target site predictions by all three algorithms (**Table 1**)  Number of predicted miRNA target sites in blood pressure candidate genes identified by Targetscan, PicTar and miRandaADD1AGTR2KCNJ1NEDD4LNR3C2SCNN1AAveragea
Genes (6): ADD1 AGTR2 KCNJ1 NEDD4L NR3C2 SCNN1A
